Paper: PMC4637473
Source: Rummagene, which extracts columns of genes from supplementary tables. Genes are given as human symbols even where the study used another organism, and not in the table's order.

Column: DM2015-860120.nxml--Unnamed_0
Genes (6): VEGFA, TJP1, ALB, MMP9, CLDN5, OCLN
